Paper: PMC11670369
Gene lists read by software from the paper's tables and supplementary files (Rummagene). Names were converted to human gene symbols, whatever the organism studied; row order is not kept.

Column: Table_1.XLSX-venn_protein_vs_MWCO-Gene_Names
Genes (335): A1BG, A2M, ACLY, ACTB, ACTBL2, ACTC1, ACTG1, ACTN1, ACTR2, ACTR3, ADIPOQ, AFM, AGT, AHSA1, AHSG, ALB, ALDOA, ALDOC, AMBP, ANXA2, AOC3, AOX1, APOA1, APOA2, APOA4, APOB, APOC3, APOD, APOE, APOH, APOM, APRT, ARCN1, ARHGAP18, ARHGDIA, ARHGDIB, ARID4A, ARID4B, ATG3, ATL3, ATRN, AVIL, AZGP1, B2M, BCHE, BCL2L1, BIN2, BTK, BUB1, C1QA, C1QB, C1R, C1S, C2, C3, C4BPA, C5, C6, C7, C8A, C8B, C9, CALD1, CAP1, CAPNS1, CAPZA1, CAPZB, CASS4, CAVIN2, CCT5, CD44, CD5L, CD9, CECR2, CENPE, CFB, CFD, CFH, CFI, CFL1, CFP, CHM, CKAP5, CLASP1, CLEC3B, CLU, CNN2, CORO1A, CORO1B, CORO1C, CP, CPB2, CPN2, CRACD, CRISP3, CRP, CSRP1, CST3, CTF1, CYBB, DBN1, DBNL, DDX47, DOK2, DST, DYNC1H1, DYNC1LI1, DYNC2H1, ECM1, EEIG2, EFEMP1, EFEMP2, EHBP1, EIF4B, ENO1, ENSA, EP300, EPB41, ERMP1, ESAM, F10, F12, F13A1, F13B, F2, F5, F9, FBLN1, FERMT3, FETUB, FGA, FGB, FGG, FHOD1, FKBP5, FLNA, FLNB, FN1, FYB1, G6PD, GAPDH, GC, GDI1, GDI2, GMPR, GNB4, GPANK1, GPLD1, GPX3, GRIN3A, GRN, GSN, HABP2, HAMP, HBA2, HCLS1, HPRT1, HPX, HRG, HSPA1A, HSPA5, ICOSLG, IGF2, IGFALS, IGFBP3, IL1RAP, ILK, INF2, INPP5D, IQGAP1, IRAG1, ITIH1, ITIH2, ITIH3, ITIH4, JCHAIN, KIAA1210, KIF13B, KLKB1, KNG1, LASP1, LAT, LBHD2, LCP1, LDHA, LDHB, LIMD2, LIN54, LRG1, LRP2, LRRFIP1, LRRFIP2, LUM, MAGED2, MAPRE2, MBL2, MGAM, MINDY1, MINPP1, MMP19, MMRN1, MRTFB, MSL3, MSN, MYH9, NAP1L1, NEBL, NEXN, NFIA, NIBAN1, NIN, NRBP1, PACSIN1, PAICS, PARVB, PDCD5, PDCD6IP, PDIA3, PDLIM1, PDLIM5, PEPD, PFN1, PGD, PGK1, PIGR, PKM, PLA2G7, PLEK, PLEKHO2, PLG, PLTP, PON1, PPBP, PPIA, PPP1R12A, PPP1R18, PPP1R1B, PPP2R5E, PRKAR1B, PRKCB, PROC, PROS1, PRPSAP2, PSME4, RAB11A, RAB11FIP1, RAB11FIP5, RAP1B, RASGRP2, RBP4, REV3L, RPS27A, RSU1, RTN4, SANBR, SCAMP1, SCAMP2, SCN2A, SEC14L3, SELP, SEMA4D, SEPTIN2, SEPTIN6, SEPTIN7, SEPTIN9, SERPINA10, SERPINA3, SERPINA5, SERPINA6, SERPINA7, SERPINB10, SERPINC1, SERPIND1, SERPINF1, SERPINF2, SERPING1, SIPA1L1, SLC2A3, SLC9A4, SMTN, SNX3, SPAG9, SRC, SRGN, STIM1, SYNE2, SYTL2, SYTL4, TAGLN2, TES, TF, TFAP2C, TFRC, TGFB1I1, TGFBI, THBS1, TLN1, TMEM40, TOP1, TP53BP1, TPM4, TREML1, TRIM24, TSC22D3, TTN, TTR, TUBA1A, TUBA1B, TUBA4A, TUBB, TUBB1, TUBB2B, TUBB3, TUBB4B, TYK2, UBASH3B, UBB, UBE2O, UBE2Q1, UNC13D, VAMP5, VASP, VCL, VNN1, VTN, VWF, WAS, WDFY3, WDR1, WDR70, YEATS2, YWHAB, YWHAE, YWHAZ, ZYX
